Source: Rummagene, which extracts columns of genes from supplementary tables. Genes are given as human symbols even where the study used another organism, and not in the table's order.

Genes (1788): A2M, ABCA1, ABCA4, ABCB4, ABCB7, ABCC8, ABRAXAS2, ACADS, ACE, ACE2, ACKR2, ACLY, ACO1, ACOX1, ACSL4, ACTN4, ACVR1, ACVR1B, ACVR1C, ACVRL1, ADA, ADAM10, ADAM12, ADAM17, ADAMDEC1, ADAMTS12, ADAMTS13, ADAMTS18, ADAR, ADCY6, ADCYAP1, ADCYAP1R1, ADH5, ADIPOQ, ADM, ADM2, ADORA2A, ADORA2B, ADRA1A, ADRA1B, ADRA1D, ADRB3, ADRM1, AFDN, AFM, AFP, AGER, AGR2, AGT, AGTR1, AHR, AHSG, AIFM1, AIM2, AIMP1, AIRE, AKIP1, AKT1, ALB, ALDH1A2, ALKBH1, ALKBH7, ALOX12, ALOX15, ALYREF, AMBP, AMBRA1, AMOT, AMOTL1, ANG, ANGPT1, ANGPT2, ANKRD42, ANKS1A, ANXA1, ANXA2, AP2A2, APC, APEX1, APLN, APOA1, APOC1, APOE, APOL1, APP, AQP1, AR, AREG, ARF4, ARF6, ARG2, ARHGAP21, ARHGAP24, ARHGAP31, ARHGDIG, ARHGEF11, ARHGEF17, ARHGEF28, ARID1A, ARIH2, ARK2C, ARNT, ARRB1, ARRB2, ASCL2, ASH1L, ASNS, ATF1, ATF2, ATF3, ATF4, ATF5, ATF6, ATF7, ATG16L1, ATG5, ATG7, ATM, ATP1A1, ATP1A2, ATP2A1, ATP2B2, ATR, ATXN2, ATXN3, AURKB, AVP, AZGP1, AZU1, B4GALNT1, BACH1, BACH2, BAG1, BAG4, BANF1, BAP1, BATF2, BAX, BAZ1A, BCAP31, BCAR1, BCL2, BCL2L1, BCL2L11, BCL3, BCL6, BDNF, BGN, BHLHE40, BICD2, BID, BIRC3, BIRC6, BLVRA, BMI1, BMP1, BMP10, BMP15, BMP2, BMP4, BMP7, BMPR1A, BNIP3L, BORCS8-MEF2B, BPIFA1, BPIFB1, BRAF, BRCA1, BRCA2, BRD2, BRD7, BSG, BTG1, BTG2, BTK, BTRC, C1QA, C1QBP, C1QL1, C1QTNF1, C1QTNF12, C3, C3AR1, C5, C5AR1, C5AR2, C6, C7, C9, C9orf72, CA4, CA9, CAB39L, CACNA1A, CALCA, CALR, CALU, CAMK4, CAMP, CARD14, CARD16, CARD18, CARD8, CARD9, CARM1, CASP8, CASQ1, CASR, CAT, CAV1, CBL, CBLB, CBX5, CBX7, CCDC88A, CCK, CCKAR, CCL11, CCL19, CCL2, CCL22, CCL3, CCL3L3, CCL5, CCN1, CCN5, CCNL2, CCR2, CCR4, CCR5, CCR6, CD14, CD160, CD200, CD24, CD244, CD274, CD28, CD36, CD38, CD4, CD40, CD40LG, CD44, CD46, CD5L, CD69, CD80, CD8B, CDC42, CDH1, CDK19, CDK5, CDK5R1, CDK5R2, CDK8, CDK9, CDKN1A, CDKN1B, CDKN2A, CEACAM21, CEACAM6, CEACAM7, CEBPA, CEBPB, CEBPD, CERK, CETP, CFB, CFD, CFI, CFLAR, CFTR, CGA, CGAS, CHADL, CHD1, CHGA, CHRM1, CHRM2, CHRM3, CHRNA7, CHUK, CIP2A, CIRBP, CISH, CITED2, CKLF, CLC, CLCN5, CLDN6, CLDN7, CLEC10A, CLEC11A, CLEC14A, CLEC4E, CLIC1, CLIC4, CLK1, CLK4, CLU, CMPK2, CNGA3, CNR1, CNR2, CNTF, COCH, COL10A1, COL18A1, COL2A1, COL5A1, COLEC12, COMP, COP1, COPS5, COPS6, CORT, COX10, COX4I1, CP, CPT1B, CPT1C, CPTP, CR1L, CRBN, CREB1, CREB3, CREB3L1, CREBBP, CREM, CRH, CRP, CRTAP, CRTC1, CRY1, CRY2, CSF1, CSF1R, CSF2, CSF2RA, CSF2RB, CSF3, CSK, CSNK1E, CSNK2A1, CST3, CST5, CST7, CTBP1, CTCF, CTDSPL2, CTF1, CTNNB1, CTR9, CTSB, CTSC, CTSG, CTTN, CUL3, CUX1, CX3CL1, CX3CR1, CXADR, CXCL10, CXCL12, CXCL2, CXCL3, CXCL8, CXCR2, CXCR3, CXCR4, CYB561A3, CYB5R4, CYBB, CYBC1, CYLD, CYP2C9, CYP2J2, DACH1, DAGLA, DAP3, DCAF1, DCN, DCTN4, DDB2, DDIT3, DDX17, DDX25, DDX5, DEPTOR, DGCR8, DGKA, DGKE, DHX9, DICER1, DIO2, DLC1, DLST, DLX3, DNAJA4, DNASE2, DNM2, DNMT3A, DOT1L, DPH5, DPP4, DRD1, DRD2, DSG2, DSG3, DST, DUOX1, DUSP1, DUSP5, DYNLRB1, DYSF, E2F1, E2F3, E2F5, EBF1, EBF3, EBI3, ECD, ECM1, ECSIT, EDEM1, EDN1, EDN3, EFNA1, EFNA2, EFNA3, EFNA4, EFNA5, EGF, EGFR, EGR1, EGR2, EHD1, EHF, EHMT1, EIF2A, EIF2AK2, EIF2AK3, EIF2AK4, EIF2B5, EIF3E, EIF4A1, EIF4E, EIF4EBP1, EIF4EBP2, EIF4G2, ELANE, ELAVL1, ELF3, ELF4, ELK1, ELK3, ELK4, ELL, ELOVL2, ENG, ENTPD1, EOMES, EP300, EPAS1, EPB42, EPCAM, EPGN, EPHA2, EPHB1, EPHX2, EPO, EPOR, EPSTI1, ERBB2, ERBB3, ERBB4, ERC1, ERCC6, EREG, ERN1, ERO1A, ERRFI1, ERVW-1, ESR1, ESR2, ETS1, ETS2, ETV4, ETV5, EXOSC10, EYA4, EZH2, EZR, F10, F12, F2, F2R, F2RL1, F2RL3, F3, F7, FA2H, FADD, FAM168A, FAM177A1, FAM3B, FANCA, FANCC, FANK1, FAS, FASLG, FAT1, FBN1, FBXL20, FBXO25, FBXO32, FBXO8, FBXW7, FCER1G, FCGR1A, FCGR2A, FCHSD2, FEM1A, FFAR4, FGF1, FGF10, FGF14, FGF19, FGF2, FGF21, FGF3, FGF7, FGFR1, FGFR4, FKBP10, FLCN, FLT1, FLT3, FMN2, FN1, FOS, FOSB, FOSL1, FOXA1, FOXC1, FOXG1, FOXL2, FOXM1, FOXO1, FOXO3, FOXO4, FOXP3, FRAT1, FSHR, FSTL1, FTMT, FUS, FYN, FZD9, GAB1, GAB2, GAB3, GABPA, GABRG2, GAD1, GADD45A, GADD45G, GALNT14, GALP, GAPDH, GAST, GATA3, GATA4, GATA6, GCLC, GCLM, GCN1, GCNT1, GDF10, GDF15, GDF2, GFI1, GFRA2, GH1, GH2, GHRHR, GHRL, GIMAP1-GIMAP5, GIP, GJC1, GLI1, GLI2, GLI3, GLIS1, GLIS2, GLRX, GLUL, GMNN, GNA13, GNA14, GNA15, GNAQ, GNAS, GNB1, GNB2, GNRH1, GNRH2, GOPC, GPAT4, GPER1, GPHA2, GPHB5, GPR132, GPR37, GPS2, GPSM3, GPX1, GPX8, GRAP, GRB10, GRB2, GRIN1, GRK2, GRK3, GRN, GSDMD, GSK3A, GSK3B, GSTO1, GSTP1, GTF2I, GUCA2B, GUSB, H1-1, H1-6, HAT1, HBB, HBEGF, HCAR1, HCRT, HDAC1, HDAC10, HDAC2, HDAC3, HDAC4, HDAC5, HDAC6, HDAC9, HDGF, HEPH, HERC5, HEXIM1, HFE, HGF, HHEX, HIF1A, HIPK2, HIRA, HJV, HK1, HLTF, HLX, HMGA1, HMGB1, HMGB2, HMGCR, HMGCS2, HMGN2, HMGXB4, HMOX1, HNF1A, HNF1B, HNF4A, HNRNPA2B1, HNRNPU, HOXA10, HOXA11, HOXA4, HOXA5, HOXA6, HOXA9, HOXC8, HOXD10, HOXD3, HP1BP3, HPS1, HPSE, HRAS, HRG, HRH3, HSD11B1, HSF2, HSP90B1, HSPA5, HSPB1, HSPD1, HSPG2, HTR7, HTT, IBTK, ICAM1, IDH1, IDH2, IDO1, IFI16, IFIH1, IFIT1, IFNA10, IFNA14, IFNA16, IFNA17, IFNA2, IFNA21, IFNA4, IFNA5, IFNA6, IFNA7, IFNA8, IFNAR1, IFNAR2, IFNB1, IFNE, IFNG, IFNGR1, IFNK, IFNL1, IFNL2, IFNL4, IFNLR1, IFNW1, IFT57, IGF1, IGF1R, IGF2, IGFBP2, IGFBP3, IGFBP4, IGFBP5, IKBIP, IKBKB, IKBKE, IKBKG, IKZF1, IL10, IL10RA, IL11, IL11RA, IL12B, IL13, IL15, IL17A, IL17C, IL17F, IL17RA, IL17RD, IL18, IL1A, IL1B, IL1R1, IL1R2, IL1RAP, IL1RN, IL2, IL21, IL22, IL23A, IL24, IL26, IL27, IL27RA, IL2RA, IL2RB, IL3, IL32, IL33, IL33R, IL36A, IL36B, IL36G, IL36R, IL37, IL4, IL5, IL6, IL6R, IL6ST, IL7, IL9, ILF3, INAVA, ING2, ING4, INHA, INHBA, INHBB, INHBC, INHBE, INS, INSIG1, INSR, INTS11, IPMK, IRAK2, IRAK3, IRAK4, IREB2, IRF1, IRF2, IRF2BP1, IRF3, IRF4, IRF5, IRF6, IRF7, IRF8, IRF9, IRS1, IRS2, IRX5, ISLR, ITCH, ITGA1, ITGA3, ITGA4, ITGA5, ITGA6, ITGA9, ITGAM, ITGAV, ITGB1, ITGB2, ITGB3, ITGB8, ITK, JAG1, JAG2, JAK1, JAK2, JMJD1C, JUN, JUNB, JUND, KCNIP3, KCNJ10, KCNJ11, KCNN4, KCTD10, KDELR1, KDM1A, KDM2B, KDM3A, KDM4A, KDM4C, KDM5A, KDM5B, KIDINS220, KIFAP3, KISS1, KIT, KITLG, KL, KLB, KLF1, KLF10, KLF11, KLF17, KLF2, KLF4, KLF5, KLF6, KLF7, KLHL15, KLHL2, KLHL21, KLK5, KMT5B, KNG1, KRAS, KRIT1, KRT14, KRT16, KRT17, LAG3, LAMA1, LAMA3, LAMA4, LAMA5, LAMP2, LARP1, LATS1, LATS2, LAYN, LBH, LBP, LCAT, LCK, LCN2, LCOR, LDB1, LDLR, LECT2, LEFTY2, LEP, LEPR, LETM1, LETMD1, LGALS1, LGALS3, LGALS8, LGR4, LGR5, LIF, LIPE, LLGL1, LLGL2, LMO2, LONP1, LPAR1, LRBA, LRG1, LRP1, LRP5, LRP6, LRPAP1, LRPPRC, LRRC8E, LRRK2, LTA, LTBP4, LTBR, LUM, LY6E, LY6K, LY96, LYL1, LYN, LYZ, MACROD1, MACROH2A1, MAFB, MALSU1, MALT1, MAML1, MANF, MAOA, MAP2K1, MAP2K3, MAP2K4, MAP2K5, MAP2K6, MAP2K7, MAP3K1, MAP3K13, MAP3K14, MAP3K3, MAP3K5, MAP3K7, MAP3K8, MAPK1, MAPK10, MAPK12, MAPK13, MAPK14, MAPK15, MAPK3, MAPK7, MAPK8, MAPK8IP1, MAPK8IP2, MAPK9, MAPKAP1, MAPKAPK2, MAPKAPK3, MAPT, MARCHF2, MARCHF3, MARCO, MARK2, MASTL, MAT1A, MAVS, MAX, MAZ, MBD2, MBIP, MBTD1, MCAM, MDK, MDM2, MDM4, MECP2, MED15, MED6, MEF2A, MEF2C, MEF2D, MEMO1, MEN1, MEOX2, MET, MFAP4, MFN2, MID2, MIF, MITF, MKNK1, MKNK2, MLST8, MLX, MLXIP, MLXIPL, MMP1, MMP10, MMP3, MMP8, MMUT, MNT, MPZ, MR1, MRGPRX1, MRPL12, MRPL14, MRTFA, MRTFB, MSLN, MSR1, MST1R, MSTN, MT3, MTCH2, MTOR, MTTP, MUC1, MUC5AC, MVP, MYB, MYC, MYCN, MYD88, MYF6, MYL2, MYO1C, MYOC, N4BP1, NAAA, NAALADL2, NAB1, NAB2, NAMPT, NANOG, NBEAL2, NCAM1, NCEH1, NCK1, NCOA1, NCOA2, NCOA3, NCOA4, NCOA6, NCOR1, NCOR2, NDRG1, NEDD9, NEIL2, NEU3, NEUROG1, NF2, NFAT5, NFATC2, NFATC3, NFE2, NFE2L2, NFKB1, NFKB2, NFKBIA, NFKBIB, NFKBIZ, NFYA, NGF, NGFR, NGLY1, NHERF1, NKX2-1, NKX2-3, NLRC4, NLRC5, NLRP1, NLRP11, NLRP12, NLRP2, NLRP3, NLRP7, NLRX1, NMB, NME1, NOD1, NOD2, NONO, NOS1, NOS2, NOS3, NOTCH1, NOX1, NPC1, NPM1, NPPA, NPS, NPVF, NR1H2, NR1H3, NR1H4, NR1I2, NR1I3, NR2C2, NR2F1, NR2F6, NR3C1, NR3C2, NR4A1, NR4A3, NR5A2, NRAS, NRF1, NRG1, NRG2, NRP1, NSD1, NSD2, NSUN3, NSUN6, NT5E, NTRK1, NTRK2, NTS, NUPR1, OCLN, OCRL, ODC1, OGA, OGG1, OGT, OMG, OPA1, ORMDL3, OSBPL8, OSCAR, OSM, OSMR, P2RX4, P2RX7, P2RY2, PA2G4, PACS1, PACS2, PADI2, PAEP, PAF1, PAGR1, PAK2, PAPOLA, PARD6A, PARG, PARK7, PARP1, PARP14, PARP9, PARPBP, PAX3, PBX2, PCDH9, PCSK9, PCYT1A, PDCD4, PDE4B, PDE5A, PDGFB, PDIA6, PDLIM2, PDPK1, PDX1, PEBP1, PELI2, PELI3, PELP1, PF4, PFKP, PFN2, PGAM1, PGD, PGF, PGLYRP2, PGR, PHB1, PHF1, PHF8, PHLPP1, PIAS2, PIAS4, PIK3CA, PIK3CG, PIK3R1, PIK3R2, PILRA, PKD1, PKM, PLA2G10, PLA2G2D, PLA2G2E, PLA2G4A, PLAAT4, PLAG1, PLAGL1, PLAGL2, PLAT, PLAU, PLAUR, PLCE1, PLCG1, PLEKHM1, PLG, PLIN3, PLK1, PLK2, PLK4, PLP1, PML, PMP22, PNKP, PNN, PNPLA2, PNPLA8, POLG, POLR2M, POMC, POPDC2, POU4F3, POU5F1, POU6F1, PPARA, PPARD, PPARG, PPARGC1A, PPARGC1B, PPIF, PPP1R1A, PPP2CA, PPP3CA, PPRC1, PPT1, PPY, PRCC, PRDM1, PRDM16, PRDX6, PRF1, PRIMA1, PRKAA1, PRKAA2, PRKAG3, PRKCA, PRKCB, PRKCD, PRKCE, PRKCG, PRKCI, PRKCZ, PRKD1, PRKDC, PRKG1, PRKN, PRL, PRMT1, PRNP, PROC, PROK2, PRR7, PRRX1, PSEN1, PSMB11, PSMC3IP, PSMD10, PSTPIP2, PTAFR, PTCD1, PTEN, PTGER2, PTGER4, PTGES, PTGIS, PTGS1, PTGS2, PTH, PTHLH, PTK2, PTK2B, PTMA, PTP4A1, PTPN1, PTPN11, PTPN2, PTPN3, PTPN6, PTPRE, PTPRJ, PTPRR, PTX3, PYDC1, PYDC2, PYGO1, RAB11FIP3, RAB5B, RAB7A, RABGEF1, RAC1, RAC2, RACK1, RAF1, RAG1, RAG2, RAMP3, RANBP9, RARA, RARB, RARG, RARRES2, RASA1, RASSF1, RASSF5, RB1, RB1CC1, RBBP8, RBFOX1, RBPJ, RC3H1, RDH5, REL, RELA, RELB, RET, RETN, RGMB, RGS10, RGS2, RGS5, RHO, RHOA, RHOC, RHOJ, RICTOR, RIGI, RING1, RIPK1, RIPK2, RLN2, RNASE1, RNASE2, RNASEH2A, RNASEH2B, RNASEL, RND2, RNF11, RNF138, RNF144B, RNF152, RNF20, RNF216, RNF31, RNF43, RNF7, ROCK2, RORA, RORC, RPL13A, RPL15, RPL19, RPL22, RPS14, RPS6KA2, RPS6KA4, RPS6KA5, RPS6KB1, RPSA, RPTOR, RSL1D1, RTN4, RUNX1, RUNX2, RUNX3, RXRA, RXRB, RXRG, RYR1, RYR3, S100A4, S100A6, S100A8, S100A9, S100B, S100P, S1PR2, S1PR3, SAA1, SAFB, SAFB2, SALL2, SAMSN1, SASH1, SAT1, SATB2, SBDS, SCAP, SCARA3, SCARA5, SCARB1, SCD, SCGB1A1, SCIN, SCN1B, SCN7A, SCNN1B, SCX, SDC1, SDF4, SDHB, SEC23B, SELE, SELP, SELPLG, SEMA7A, SENP3, SERPINC1, SERPIND1, SERPINE1, SERPINE2, SERPINF1, SETD2, SETX, SFRP1, SFTPA1, SFTPA2, SFTPD, SGF29, SGPL1, SGPP2, SH3GLB1, SHARPIN, SHC1, SIGIRR, SIGLEC11, SIGLEC8, SIM2, SIN3A, SIN3B, SIRT1, SIRT2, SIRT3, SIRT6, SKI, SLC13A1, SLC15A4, SLC1A2, SLC22A3, SLC22A5, SLC2A1, SLC31A1, SLC5A8, SLC7A2, SLPI, SMAD1, SMAD2, SMAD3, SMAD4, SMAD7, SMARCA4, SMARCB1, SMPD1, SMURF2, SMYD1, SMYD5, SNAI1, SNAI2, SNCA, SNW1, SNX5, SOAT1, SOCS1, SOCS2, SOCS3, SOCS6, SOD1, SORL1, SOX1, SOX14, SOX2, SOX3, SP1, SP100, SP110, SP2, SP3, SP4, SPARC, SPDEF, SPHK1, SPHKAP, SPI1, SPIB, SPIN1, SPINDOC, SPINT2, SPMAP1, SPP1, SPRY2, SPTBN1, SQSTM1, SRA1, SRC, SRD5A1, SREBF1, SRF, SRPK1, SSRP1, ST14, ST8SIA1, STAG2, STAMBPL1, STAT1, STAT2, STAT3, STAT4, STAT5A, STAT5B, STAT6, STC1, STEAP3, STING1, STK11, STK16, STK38, STK4, STK40, STRAP, STS, STXBP3, SUCNR1, SUPT20H, SURF1, SUZ12, SYK, SYVN1, TAB1, TAC1, TACR1, TAF4, TAF4B, TAFA4, TAL1, TANK, TAP1, TARDBP, TASL, TAX1BP3, TBK1, TBX20, TBX5, TCF12, TCF3, TCF4, TCF7, TCF7L2, TCHP, TCL1A, TEAD1, TEAD2, TEAD3, TEAD4, TEK, TERT, TET1, TET2, TEX11, TF, TFAP2A, TFAP2B, TFAP2D, TFAP4, TFE3, TFF3, TFPI2, TFR2, TFRC, TGFA, TGFB1, TGFB1I1, TGFB2, TGFB3, TGFBR1, TGFBR2, TGFBR3, TGIF1, TGIF2LX, TGM2, TH, THBD, THBS1, THBS4, THOC1, THPO, THRA, THRB, TICAM1, TICAM2, TIFA, TIMP1, TIMP3, TINCR, TIPE2, TIRAP, TLE1, TLE3, TLL1, TLR2, TLR3, TLR4, TLR5, TLR6, TLR7, TLR8, TLR9, TMEM106B, TMEM126A, TMEM184A, TMPRSS4, TNC, TNF, TNFAIP3, TNFAIP6, TNFAIP8, TNFRSF18, TNFRSF1A, TNFRSF4, TNFSF10, TNFSF11, TNFSF12, TNFSF13B, TNFSF14, TNIP1, TNK1, TOPBP1, TOR2A, TP53, TP63, TP73, TPSG1, TPT1, TRADD, TRAF3, TRAF3IP2, TRAF6, TREM1, TREM2, TREX1, TRG, TRH, TRIB3, TRIM13, TRIM16, TRIM2, TRIM21, TRIM24, TRIM25, TRIM3, TRIM32, TRIM36, TRIM37, TRIM38, TRIM5, TRIM50, TRIM66, TRIM67, TRIM9, TRPA1, TRPM3, TRPV4, TSC1, TSC2, TSC22D1, TSC22D3, TSHZ3, TSLP, TTC5, TUG1, TWIST1, TWIST2, TWNK, TXN, UACA, UBA1, UBE2V1, UBE3A, UCHL1, UCN, UCP1, UIMC1, ULK1, ULK2, UNC93B1, UPF2, UQCC3, USF1, USF2, USP19, USP38, USP50, USP6, VANGL1, VAV1, VCAN, VDR, VEGFA, VEGFB, VHL, VIM, VIP, VIPR1, VLDLR, VSIG4, VTN, WBP2, WDR77, WFS1, WLS, WNK3, WNT1, WNT3A, WNT5A, WRN, WT1, WWP1, WWTR1, XBP1, XDH, XIAP, XPO1, XRCC6, YAP1, YARS1, YARS2, YBX1, YOD1, YWHAB, YWHAZ, YY1, ZAP70, ZBP1, ZBTB10, ZBTB17, ZBTB18, ZBTB33, ZC3H10, ZC3H12A, ZEB1, ZFAT, ZFP36, ZFPM1, ZFY, ZFYVE16, ZIC1, ZIC3, ZMAT3, ZMPSTE24, ZNF106, ZNF184, ZNF202, ZNF281, ZNF346, ZNF350, ZNF382, ZNF395, ZNF426, ZNF451, ZNF549, ZNF581, ZNF599, ZNF667, ZNF710, ZNF740
Column: mmc8.xlsx-basal_conjunctival_epith-Upstream_Regulator
Caption: with predicted activation of upstream regulators including IL-1 and TNF (Figures 6A and 6B; **Table S7**)  Table S7. List of significant regulators of gene expression in the bystander cells (versus mock) in all cell types

Genes (1677): A4GALT, AATF, ABCB4, ABI1, ABL1, ACAT1, ACE, ACE2, ACER3, ACKR3, ACO1, ACOX1, ACP1, ACSL5, ACTN4, ACVR1C, ACVR2B, ACVRL1, ADA, ADAM12, ADAM17, ADCYAP1, ADIPOQ, ADM2, ADORA2A, ADORA2B, ADORA3, ADRA1A, ADRA1B, ADRA1D, ADRB3, AFAP1, AFM, AFP, AGER, AGO2, AGR2, AGT, AGTR1, AGTRAP, AHNAK, AHR, AIRE, AKAP13, AKR1B1, AKR1C3, AKT1, AKT2, ALDH1A2, ALKBH1, ALKBH7, ALOX12, ALOX15, ALYREF, AMBP, AMBRA1, AMH, ANGPT1, ANGPT2, ANGPTL4, ANKS1A, ANTXR1, ANTXR2, ANXA2, ANXA5, AP2A2, APC, APC2, APEX1, APLNR, APOB, APOC1, APOE, APOL1, APP, AQP1, AR, AREG, ARG1, ARHGAP1, ARHGAP31, ARHGDIA, ARHGEF11, ARHGEF17, ARHGEF28, ARID1A, ARID1B, ARMC10, ARNT, ARRB1, ARRB2, ARTN, ATF1, ATF2, ATF3, ATF4, ATF5, ATF6, ATG16L1, ATG7, ATM, ATP1A1, ATP1A2, ATP2B2, ATXN2, AURKA, AURKB, AXIN1, AXIN2, AZGP1, B4GALNT1, BACH1, BACH2, BAG1, BAG6, BATF2, BAZ1A, BCAR1, BCAS2, BCL2, BCL2L1, BCL2L11, BCL3, BCL6, BDNF, BGN, BHLHA15, BHLHE40, BICD2, BIRC5, BLACAT1, BLNK, BMP1, BMP10, BMP15, BMP2, BMP4, BMP6, BMP7, BMPR1A, BMPR1B, BMPR2, BMX, BOP1, BORCS8-MEF2B, BPIFA1, BRCA1, BRCA2, BRD2, BRD4, BRD7, BRMS1, BSCL2, BSG, BTG1, BTG2, BTK, BTNL2, BTRC, BUB3, C1QA, C1QBP, C1QL1, C3, C3AR1, C5, C5AR1, C5AR2, C6, C7, C9, CAB39L, CABLES1, CACYBP, CALCA, CALCR, CALR, CAMK2G, CAMK4, CARD14, CARD9, CARM1, CASP8, CASR, CAT, CAV1, CBL, CBX3, CBX5, CCHCR1, CCK, CCKAR, CCKBR, CCL1, CCL11, CCL2, CCL22, CCL3, CCL5, CCN1, CCN2, CCN3, CCN5, CCND1, CCNI, CCR1, CCR4, CCR5, CCT5, CD160, CD24, CD244, CD247, CD274, CD28, CD36, CD40, CD40LG, CD44, CD9, CDC42, CDH1, CDH13, CDH17, CDH5, CDK1, CDK19, CDK5, CDK5R1, CDK5R2, CDK9, CDKN1A, CDKN2A, CDON, CDT1, CEBPA, CEBPB, CEBPD, CELA1, CELA2A, CERK, CETP, CFB, CFD, CFI, CFL1, CFLAR, CGA, CGAS, CGGBP1, CHADL, CHD1, CHD4, CHD7, CHD8, CHEK2, CHI3L1, CHRM1, CHRM2, CHRM3, CHRM4, CHRNA7, CHUK, CIDEB, CINP, CIP2A, CIRBP, CISH, CITED2, CLCA2, CLDN1, CLDN2, CLDN7, CLEC10A, CLEC4E, CLOCK, CLTC, CLTRN, CNOT3, CNOT7, CNTF, CNTFR, COL18A1, COL1A2, COL5A1, COP1, CPE, CR1L, CREB1, CREB3L3, CREBBP, CREBZF, CREM, CRH, CRP, CRTAP, CSF1, CSF1R, CSF2, CSF2RA, CSF2RB, CSF3, CSNK1E, CSNK2A2, CST5, CST7, CTBP2, CTCF, CTDNEP1, CTDSPL2, CTF1, CTNNAL1, CTNNB1, CTNNBIP1, CTNND1, CTSB, CTSG, CTSS, CUL4A, CUL9, CUX1, CX3CR1, CXADR, CXCL10, CXCL12, CXCL2, CXCL3, CXCL8, CXCR2, CXCR4, CXXC1, CXXC4, CXXC5, CYB561A3, CYB5R4, CYBA, CYBB, CYP11B1, CYP2C9, CYP4V2, CYRIA, CYRIB, DAB2, DAB2IP, DACH1, DAP3, DAXX, DCN, DDB2, DDIT3, DDX17, DDX24, DDX25, DDX3X, DDX5, DDX6, DEF6, DGCR8, DGKA, DHX8, DHX9, DICER1, DIDO1, DIO2, DISC1, DKC1, DKK1, DKK4, DLST, DLX2, DMD, DMTF1, DNAJA4, DNAJB4, DNAJB6, DNASE1L3, DNMT3A, DNMT3B, DOT1L, DPP4, DPY30, DPYSL2, DRD1, DRD2, DSG3, DSP, DUOX2, DUSP1, DUSP5, DYNLL1, DYNLRB1, DYRK1A, DYSF, E2F1, E2F2, E2F3, E2F4, E2F5, EBF4, EBI3, ECSIT, EDN1, EDN3, EDNRB, EEF1G, EEF2K, EFEMP1, EFNA1, EFNA3, EFNA4, EFNA5, EGF, EGFR, EGR1, EGR2, EGR3, EHD1, EHF, EHHADH, EHMT1, EHMT2, EID2, EIF2A, EIF2AK2, EIF2AK3, EIF2B5, EIF2S1, EIF4E, EIF4EBP1, EIF4EBP2, EIF4G2, ELAC2, ELAVL1, ELF3, ELF4, ELF5, ELK1, ELK3, ELK4, ELL, ELOA, EMD, ENG, ENTPD1, ENTPD2, EP300, EPAS1, EPCAM, EPGN, EPHA8, EPHB1, EPO, EPOR, ERBB2, ERBB3, ERBB4, ERBIN, ERFE, ERG, ERN1, ERO1A, ERVW-1, ESR1, ESR2, ESRRG, ETS1, ETS2, ETV1, ETV4, ETV5, EXOC3L1, EXOSC10, EZH2, F2, F2R, F2RL1, F2RL3, F3, F7, FAAH, FABP4, FADD, FAM177A1, FAM3B, FANCA, FANCD2, FANK1, FAS, FAT1, FBN1, FBXL12, FBXL16, FBXO22, FBXO25, FBXO32, FBXW7, FCGR2A, FEV, FGF1, FGF14, FGF19, FGF2, FGF21, FGF3, FGF4, FGF7, FGF8, FGFR1, FGFR3, FGFR4, FH, FICD, FKBP1A, FKBP4, FKBP5, FKBPL, FLCN, FLI1, FLNA, FLT1, FLT3LG, FMR1, FN1, FNDC5, FOS, FOSB, FOSL1, FOXA1, FOXA2, FOXC1, FOXC2, FOXF2, FOXG1, FOXH1, FOXL2, FOXM1, FOXO1, FOXO3, FOXO4, FOXP1, FOXP2, FOXP3, FRAT1, FRAT2, FRMD6, FSHR, FTMT, FTO, FUS, FXYD1, FZD1, FZD4, FZD7, FZD8, GAB2, GABARAP, GABARAPL1, GABARAPL2, GABRG2, GAD1, GADD45A, GADD45G, GAL, GALR2, GAPDH, GAST, GATA3, GATA4, GATA6, GCLC, GCLM, GCNT1, GDF10, GDF11, GDF15, GDF2, GDF9, GFAP, GFI1, GFRA1, GFRA2, GH1, GH2, GHR, GIP, GIPC1, GJA1, GJA3, GJB6, GLI1, GLI2, GLI3, GLIPR2, GLIS2, GLRX, GMNN, GNA11, GNA12, GNA13, GNA15, GNAQ, GNB1, GNB2, GNL3L, GNRH1, GNRH2, GPC2, GPER1, GPHA2, GPHB5, GPNMB, GPRC6A, GPS1, GPS2, GRAP, GRB2, GRIN1, GRN, GRP, GRPR, GSK3A, GSK3B, GSKIP, GSTO1, GTF2I, H1-1, H1-2, HAND2, HAS3, HASPIN, HAT1, HAVCR1, HAVCR2, HBB, HBEGF, HBP1, HCRT, HDAC1, HDAC2, HDAC3, HDAC4, HDAC6, HDAC7, HDAC8, HES1, HES6, HEXIM1, HEY1, HFE, HGF, HGS, HIF1A, HIPK1, HIPK2, HLTF, HLX, HMGA1, HMGB1, HMGB2, HMGN2, HMGXB4, HMOX1, HNF1B, HNF4A, HNRNPA2B1, HNRNPD, HNRNPF, HNRNPK, HNRNPU, HOXA10, HOXA13, HOXA3, HOXA5, HOXA9, HOXD10, HOXD3, HP1BP3, HPGD, HRAS, HSD11B2, HSD17B4, HSF1, HSF2, HSP90AA1, HSPA9, HSPB1, HSPBP1, HSPD1, HTATIP2, HTT, IBSP, IBTK, ICAM1, ICMT, ID1, ID2, ID3, ID4, IDH1, IDH2, IFIH1, IFNA2, IFNAR1, IFNB1, IFNG, IFNGR1, IFNGR2, IFNK, IFNL1, IFNLR1, IGF1, IGF1R, IGF2, IGFBP1, IGSF11, IHH, IKBIP, IKBKB, IKBKG, IKZF1, IKZF3, IL10, IL10RA, IL11, IL11RA, IL13, IL15, IL17A, IL17F, IL17RA, IL18, IL1A, IL1B, IL1R1, IL1R2, IL1RN, IL2, IL22, IL27, IL2RA, IL2RB, IL3, IL32, IL33, IL36A, IL36G, IL36R, IL37, IL4, IL5, IL6, IL6R, IL6ST, IL7, ILF3, ING1, ING2, ING3, ING5, INHBA, INHBC, INHBE, INS, INSIG1, INSR, INTS11, IPMK, IRAK3, IRAK4, IREB2, IRF1, IRF2, IRF2BP1, IRF3, IRF4, IRF7, IRF8, IRF9, IRS2, ITGA2, ITGA3, ITGA5, ITGA6, ITGA7, ITGAV, ITGB1, ITGB2, ITGB3, ITGB8, JADE1, JAG1, JAG2, JAK1, JAK2, JMJD1C, JUN, JUNB, KAT2A, KAT2B, KCNE3, KCNIP3, KCNJ10, KCNJ2, KCNN4, KCNQ1, KDM1A, KDM4D, KDM5B, KDM8, KHDRBS2, KIDINS220, KIF3A, KIFAP3, KISS1, KIT, KITLG, KL, KLB, KLF10, KLF11, KLF15, KLF16, KLF17, KLF2, KLF3, KLF4, KLF5, KLF6, KLF7, KLHL2, KLHL21, KLK3, KMT5B, KPNB1, KRAS, KRT14, KRT17, LAMA4, LAMB1, LAMP2, LARP1, LASP1, LASP1NB, LCK, LDLR, LECT2, LEF1, LEP, LEPR, LETMD1, LGALS1, LGALS3, LGALS8, LGR6, LIF, LILRB1, LIMS1, LIMS2, LIN7C, LIPE, LLGL2, LMNA, LONP1, LORICRIN, LPA, LPIN1, LPIN2, LPL, LRAT, LRP1, LRP5, LRP6, LRPPRC, LRRC8C, LRRFIP2, LTB4R, LTF, LUM, LY96, LYL1, MACROH2A1, MAD2L2, MAFF, MAFG, MAFK, MAGEA4, MAGED1, MALT1, MAOA, MAP2K1, MAP2K2, MAP2K4, MAP2K5, MAP2K6, MAP2K7, MAP3K1, MAP3K12, MAP3K21, MAP3K3, MAP3K5, MAP3K7, MAP3K8, MAPK1, MAPK10, MAPK11, MAPK12, MAPK13, MAPK14, MAPK15, MAPK3, MAPK7, MAPK8, MAPK8IP1, MAPK8IP2, MAPK9, MAPKAPK3, MAPT, MARK2, MASTL, MAT1A, MBD2, MBD3, MCAM, MCF2, MCRS1, MDM2, MDM4, MECOM, MED1, MED14, MED15, MED16, MEF2A, MEF2C, MEF2D, MEIS1, MEIS2, MELK, MEMO1, MEN1, MEOX2, MET, METTL5, MGAT1, MIF, MITF, MKNK1, MLXIPL, MMP1, MMP10, MMP14, MMP9, MOAP1, MRAS, MRGPRX1, MRPL12, MRTFA, MRTFB, MSC, MSI1, MSR1, MST1R, MSTN, MSX1, MSX2, MTA2, MTM1, MTOR, MUC1, MUC13, MUC4, MUCL1, MVP, MXD1, MYB, MYC, MYCN, MYD88, MYF6, MYOCD, MYOG, MYZAP, N4BP1, N4BP2L2, NAA30, NAB1, NAB2, NACC2, NAMPT, NANOG, NASP, NBEAL2, NBN, NCF1, NCOA1, NCOA2, NCOA3, NCOA4, NCOR1, NCOR2, NDRG1, NECTIN1, NEDD4, NEDD9, NEIL2, NEK10, NEK4, NELFA, NELFB, NET1, NEURL1, NEUROG3, NF1, NFAT5, NFATC2, NFE2L2, NFIX, NFKB1, NFKBIA, NFKBIB, NFYA, NGF, NGFR, NGLY1, NHERF1, NKX1-2, NKX2-1, NKX2-3, NKX3-1, NLRC4, NLRP12, NMB, NME3, NOC2L, NOD1, NOD2, NOLC1, NONO, NOS1, NOS2, NOTCH1, NOTCH3, NOX4, NPAT, NPM1, NPPA, NPS, NPVF, NPY, NR0B2, NR1D1, NR1H2, NR1H3, NR1H4, NR1I2, NR1I3, NR2E1, NR3C1, NR3C2, NR4A1, NR4A2, NR5A2, NRAS, NRG1, NRG2, NSA2, NSD2, NSUN3, NTF3, NTF4, NTRK1, NTRK2, NUCLEOLIN, NUDT16L1, NUMBL, NUPR1, OAS1, OGA, OGG1, OGT, OLA1, OMG, ONECUT1, OR51E1, OSCAR, OSM, OSMR, OTULIN, OXT, P2RX4, P2RY2, PA2G4, PADI2, PAF1, PAK2, PALLD, PARP1, PAX1, PAX2, PAX3, PBRM1, PCBP4, PCDH11Y, PCGF2, PDE1C, PDE3A, PDGFB, PDGFRA, PDK1, PDLIM1, PDPK1, PDX1, PDZD2, PEBP4, PELP1, PER3, PEX2, PF4, PFKFB2, PGAM1, PGK1, PGR, PHF1, PHF5A, PHLDA1, PHLPP1, PIAS2, PIAS4, PIERCE1, PIK3CA, PKD1, PKM, PKNOX2, PLA2G2E, PLAGL1, PLAT, PLAU, PLAUR, PLCB1, PLCE1, PLCG1, PLCG2, PLCL1, PLCL2, PLD1, PLEKHM1, PLIN5, PLK1, PLK3, PLN, PLOD1, PMEPA1, PML, PMP22, PNN, PNPT1, PODXL, POLDIP3, POLR2A, POLR2M, POMC, POU2F3, POU4F3, POU5F1, PPARA, PPARD, PPARG, PPARGC1A, PPARGC1B, PPM1A, PPM1D, PPP1R13L, PPP1R1B, PPP2CA, PPP2R5A, PPP3CA, PPP5C, PPY, PRCC, PRDM1, PRKAA1, PRKAA2, PRKAG3, PRKAR2B, PRKCA, PRKCB, PRKCD, PRKCE, PRKCH, PRKCI, PRKCQ, PRKDC, PRKG1, PRKN, PRL, PRLR, PRMT1, PRMT3, PRNP, PROC, PROKR1, PRR7, PSAT1, PSEN1, PSEN2, PSMB11, PSMB8, PSMC3IP, PSMD10, PSME3, PTAFR, PTBP3, PTCH2, PTEN, PTGES, PTGFR, PTGIS, PTGR2, PTGS2, PTH, PTH1R, PTHLH, PTK2, PTK2B, PTP4A1, PTP4A2, PTPMT1, PTPN1, PTPN11, PTPN23, PTPN3, PTPRE, PTPRJ, PTX3, PYHIN1, QKI, RAB11FIP1, RAB11FIP3, RAB2A, RAB5B, RAB7A, RAC1, RAC2, RACK1, RAD9A, RADIL, RAF1, RALA, RAMP3, RANBP9, RARA, RARB, RARG, RASSF1, RASSF5, RASSF7, RB1, RB1CC1, RBPJ, RC3H1, RDH16, REL, RELA, RET, RETN, RETSAT, RFFL, RGMB, RGS2, RGS20, RHOA, RHOB, RHOBTB2, RIC8A, RICTOR, RIGI, RING1, RIPK1, RLIM, RNASEH1, RNASEH2B, RND3, RNF11, RNF126, RNF138, RNF144B, RNF20, RNF31, RNF34, RNF7, ROCK2, ROR1, RPL37, RPL9, RPS15, RPS20, RPS4Y1, RPS6KA2, RPS6KA4, RPS6KA5, RPS6KB1, RPSA, RRM2B, RRP1B, RSU1, RTKN, RUNX1, RUNX2, RUNX3, RXRA, RXRB, RXRG, S100A1, S100A11, S100A4, S100A8, S100A9, S100B, S1PR2, S1PR3, SAFB, SAFB2, SALL2, SAMHD1, SAT1, SATB1, SAV1, SBDS, SCAI, SCD, SCML2, SCN1B, SCN7A, SCNN1B, SCNN1G, SCUBE3, SDC1, SDC2, SDCBP, SELPLG, SENP8, SERPINE1, SERPINH1, SETD2, SETX, SFN, SFRP1, SFRP4, SFTPA1, SFTPD, SGK1, SGPP2, SH3BP2, SH3GLB1, SHC1, SHH, SIAH1, SIGIRR, SIGLEC8, SIPA1, SIRT1, SIRT3, SIRT6, SIRT7, SIX2, SKI, SKP2, SLC12A6, SLC13A1, SLC13A5, SLC1A2, SLC1A5, SLC22A5, SLC29A1, SLC48A1, SLC4A5, SLC52A1, SLC7A2, SLCO1C1, SMAD1, SMAD2, SMAD3, SMAD4, SMAD5, SMAD7, SMARCA4, SMARCB1, SMARCD1, SMPD1, SMTNL1, SMURF2, SNAI1, SNAI2, SNCA, SND1, SNED1, SNRK, SNRPA1, SNW1, SOAT1, SOCS1, SOCS3, SOCS6, SOD1, SOST, SOX1, SOX11, SOX17, SOX2, SOX4, SOX6, SOX7, SOX9, SP1, SP100, SP110, SP2, SP3, SP6, SPAG9, SPARC, SPDEF, SPHK1, SPI1, SPIB, SPINT2, SPP1, SPRED2, SPTAN1, SPTBN1, SQSTM1, SRA1, SRC, SREBF1, SREBF2, SRF, SRGAP1, SSRP1, SSTR2, ST6GALNAC1, ST8SIA1, STAG2, STAMBPL1, STAT1, STAT2, STAT3, STAT4, STAT5A, STAT5B, STAT6, STIM1, STING1, STK11, STK16, STK38, STK38L, STK40, STRAP, STRN, STS, STUB1, STXBP4, SUB1, SUPT16H, SUV39H1, SYF2, SYK, SYNM, SYVN1, TAB1, TAC1, TAF12, TAF4B, TAF6, TAL1, TARDBP, TAX1BP3, TBC1D1, TBC1D4, TBP, TBPL1, TBX5, TCF12, TCF3, TCF4, TCF7L2, TCHP, TCL1A, TCP1, TEAD4, TERF1, TERT, TET1, TEX10, TEX11, TFAM, TFAP2A, TFAP2C, TFAP4, TFE3, TFF3, TFPI, TFPI2, TFRC, TG, TGFA, TGFB1, TGFB1I1, TGFB2, TGFB3, TGFBR1, TGFBR2, TGFBR3, TGIF1, TGIF2LX, TGM2, TH, THPO, THRA, THRB, TIAM1, TIAM2, TICAM1, TIMP3, TIRAP, TLE1, TLL1, TLN2, TLR2, TLR3, TLR4, TLR7, TLR9, TMEM106B, TMEM119, TMEM184A, TMPRSS13, TMSB4X, TNC, TNF, TNFAIP2, TNFAIP6, TNFAIP8, TNFRSF18, TNFRSF1A, TNFRSF1B, TNFRSF8, TNFSF10, TNFSF11, TNIP1, TOP3A, TOPBP1, TOPORS, TOR2A, TP53, TP53BP2, TP53INP1, TP63, TP73, TPSG1, TRADD, TRAF3IP2, TRAF6, TREM1, TREM2, TRERF1, TREX1, TRH, TRIB3, TRIM2, TRIM24, TRIM25, TRIM28, TRIM29, TRIM33, TRMT13, TRPM2, TRPM3, TRPV4, TRRAP, TSC2, TSG101, TSLP, TSPYL2, TTC5, TWIST1, TWIST2, TWNK, TXN, TYROBP, U2AF2, UBA1, UBE2E1, UBE2I, UBE2V1, UBE3A, UBR5, UCHL1, UCN, UIMC1, ULK2, USF1, USF2, USP18, USP2, USP38, USP4, USP42, USP7, VANGL1, VAV1, VAV2, VCAN, VCP, VDR, VEGFA, VEGFB, VHL, VIP, VIPAS39, VIPR1, VLDLR, VPS18, VSNL1, VSX2, VTN, WASF1, WBP2, WDR13, WDR5, WDR82, WNT1, WNT16, WNT3, WNT3A, WNT4, WNT5A, WRN, WT1, WWTR1, XDH, XIAP, XPO1, XPO7, YAP1, YBX1, YEATS4, YWHAB, YWHAZ, YY1, ZAP70, ZBTB16, ZBTB17, ZBTB49, ZBTB5, ZBTB7A, ZBTB7C, ZBTB8A, ZC3H12A, ZEB1, ZEB2, ZFAT, ZFP36, ZFYVE16, ZMPSTE24, ZNF106, ZNF148, ZNF217, ZNF277, ZNF346, ZNF366, ZNF410, ZNF451, ZNF467, ZNF652, ZSCAN10, ZYX
Column: mmc8.xlsx-suprabasal_conjunctival_epith-Upstream_Regulator

Paper: PMC9222349 (part 6 of 7)
